Paper: PMC7846840
Source: Rummagene, which extracts columns of genes from supplementary tables. Genes are given as human symbols even where the study used another organism, and not in the table's order.

Column: 42003_2021_1659_MOESM17_ESM.xlsx-Ortholog_of_defensive_genes-HGNC_symbol
Caption: of well-determined defensive genes have been cloned and studied in detail (Supplementary data file **14**)  Supplementary Data 14
Genes (32): ACSBG2 CALR3 CANX CAT CYP21A2 CYP2A13 DNAI4 EFHC1 FLRT3 GSTA1 HSPA13 HSPA14 HSPA1A HSPA4 HSPA5 HSPA9 HYOU1 LBP MEIS1 MYRF NR2C2 PGLYRP4 RIMKLB SCMH1 SOD1 TENT4B TLR2 TLR9 TNNT2 URGCP VWA5B2 YARS1
